Paper: PMC10940162
Source: Rummagene, which extracts columns of genes from supplementary tables. Genes are given as human symbols even where the study used another organism, and not in the table's order.

Column: 41556_2024_1366_MOESM4_ESM.xlsx-Table_2_iBAQ_ratio_GCP3_GCP6-Unnamed_2
Genes (1493): A2ML1, AAGAB, AAMDC, AAMP, AARS1, AASDHPPT, ABCA8, ABCD3, ABCE1, ABCF2, ABHD10, ABI1, ABRAXAS2, ACAA2, ACACA, ACACB, ACADM, ACADVL, ACAT1, ACLY, ACO2, ACOT7, ACOT8, ACOT9, ACP1, ACSL4, ACTB, ACTG1, ACTL6A, ACTN1, ACTN4, ACTR2, ACTR3, ADAR, ADD1, ADH5, ADI1, ADISSP, ADRM1, ADSL, ADSS2, AFG2A, AFG2B, AGL, AGPS, AHCY, AHSA1, AIFM1, AIMP1, AIMP2, AIP, AK2, AKAP8L, AKR1A1, AKR1B1, ALB, ALDH18A1, ALDH1A2, ALDH1A3, ALDH2, ALDH3A2, ALDH5A1, ALDH7A1, ALDH9A1, ALDOA, ALDOC, ALG1, ALYREF, AMBRA1, AMOT, ANKHD1, ANP32A, ANP32B, ANP32E, ANXA1, ANXA11, ANXA4, ANXA5, ANXA6, ANXA7, AP2S1, AP3B1, AP3S1, APEH, APEX1, APMAP, APOD, APOL2, APRT, ARCN1, ARF4, ARF5, ARF6, ARFIP1, ARG1, ARHGDIA, ARL1, ARL5B, ARL6IP5, ARPC2, ARPC3, ASAH1, ASNS, ASPH, ATAD3A, ATAD3B, ATG3, ATIC, ATP2A2, ATP5F1A, ATP5F1B, ATP5F1C, ATP5F1D, ATP5MG, ATP5MK, ATP5PB, ATP5PD, ATP5PO, ATP6V1A, ATP6V1H, ATXN10, ATXN2, ATXN2L, AZGP1, BACC1, BAG2, BAG3, BAG6, BAX, BCAP31, BCAS2, BCCIP, BCKDHA, BCKDHB, BCKDK, BLMH, BLVRA, BOLA2, BOP1, BRIX1, BRK1, BSG, BUB3, BZW1, C1QBP, C8orf33, CA2, CACYBP, CAD, CALML3, CALML5, CALR, CALU, CAND1, CANX, CAP1, CAPN1, CAPN2, CAPNS1, CAPRIN1, CAPZA1, CAPZA2, CAPZB, CARHSP1, CARM1, CARS2, CASP14, CAT, CBR1, CBR3, CBS, CCAR2, CCDC124, CCDC6, CCT2, CCT3, CCT4, CCT5, CCT6A, CCT7, CCT8, CDA, CDC42, CDC5L, CDIPT, CDK1, CDK17, CDK5RAP2, CEP78, CEPT1, CFL1, CHCHD3, CHERP, CHLSN, CHMP5, CHORDC1, CHP1, CHTOP, CIAO1, CKAP2, CKAP4, CKAP5, CKB, CKMT1A, CLIC1, CLINT1, CLNS1A, CLPB, CLPP, CLPX, CLTA, CLTC, CLUH, CMBL, CNBP, CNN3, CNOT1, CNOT2, CNOT9, CNP, CNPY2, COA3, COA7, COP1, COPA, COPB1, COPB2, COPS2, COPS3, COPS4, COPS5, COPS6, COPS7A, COPS8, COPZ1, CORO1C, COXFA4, CPA4, CPNE3, CPOX, CPSF1, CPSF3, CPSF7, CPVL, CRKL, CRTAP, CRYZ, CS, CSDE1, CSE1L, CSNK2B, CSRP2, CST6, CSTA, CSTB, CTBP2, CTPS1, CTPS2, CTSD, CTTN, CUL1, CUL2, CUTA, CYB5R3, CYCS, CYFIP1, CYFIP2, CYP51A1, DAP3, DARS1, DBI, DBNL, DBT, DCAF7, DCAF8, DCD, DCTN1, DCTN2, DCTN4, DCXR, DDB1, DDOST, DDX1, DDX17, DDX20, DDX21, DDX27, DDX47, DDX5, DDX6, DENR, DFFA, DHCR24, DHX15, DHX30, DHX57, DHX9, DICER1, DIMT1, DIS3, DLAT, DLD, DLST, DMAC2L, DMBT1, DNAJA1, DNAJA2, DNAJA3, DNAJB1, DNAJB11, DNAJB12, DNAJC10, DNAJC13, DNAJC3, DNAJC7, DNAJC8, DNAJC9, DNLZ, DNM1L, DPM1, DPP3, DPY30, DPYSL2, DPYSL5, DRG1, DSC1, DSC3, DSG1, DSP, DSTN, DUT, DYNC1H1, DYNC1LI1, DYNLL1, ECH1, ECHDC1, ECHS1, ECI1, ECI2, EDC4, EDF1, EEF1A2, EEF1B2, EEF1D, EEF1G, EEF2, EFTUD2, EIF2A, EIF2B1, EIF2S1, EIF2S2, EIF3A, EIF3B, EIF3D, EIF3E, EIF3F, EIF3G, EIF3H, EIF3I, EIF3J, EIF3K, EIF3L, EIF3M, EIF4A1, EIF4A3, EIF4B, EIF4E, EIF4E2, EIF4G1, EIF4G2, EIF4H, EIF5, EIF5B, EIF6, ELAVL1, ELOB, ELOC, ELP1, EMD, ENO1, ENTR1, EPRS1, ERH, ERLIN1, ERLIN2, ERO1A, ERP29, ERP44, ESD, ESYT1, ETF1, ETFA, ETFB, ETHE1, EWSR1, EXOSC1, EXOSC10, EXOSC2, EXOSC3, EXOSC4, EXOSC5, EXOSC6, EXOSC7, EXOSC8, EXOSC9, FABP5, FAF2, FAHD1, FAM120A, FAM50A, FAR1, FARSA, FARSB, FASN, FBL, FBXO21, FBXO22, FBXO3, FBXO31, FDPS, FECH, FEN1, FH, FHL1, FKBP10, FKBP1A, FKBP2, FKBP3, FKBP4, FLG, FLG2, FLII, FLNA, FLNB, FLNC, FLYWCH2, FSCN1, FUBP1, FUBP3, FUS, FXR1, FXR2, G3BP1, G3BP2, G6PD, GANAB, GAPDH, GARRE1, GART, GATD3, GCAT, GCDH, GCN1, GCSH, GDI1, GDI2, GEMIN2, GEMIN4, GEMIN5, GEMIN6, GEMIN7, GET3, GFPT1, GGCT, GIGYF2, GJC1, GLA, GLB1, GLMN, GLO1, GLOD4, GLRX3, GLUL, GM2A, GMPS, GNL3, GOLGB1, GOPC, GOT1, GOT2, GPI, GPS1, GPX4, GRAMD4, GRB2, GRHPR, GRPEL1, GRPEL2, GRSF1, GRWD1, GSDMA, GSK3B, GSN, GSS, GSTM3, GSTO1, GSTP1, GTF2I, GTF3C5, GTPBP3, GTPBP4, GTPBP8, GYS1, H1-10, H1-4, H4C1, HACD3, HADH, HADHA, HADHB, HAGH, HAT1, HAX1, HBA1, HBB, HCFC1, HDAC1, HDAC2, HDAC3, HDAC6, HDHD5, HDLBP, HELLS, HELZ, HEXA, HGS, HIGD1A, HINT1, HK1, HK2, HLA-B, HLCS, HMGB1, HMGB2, HMOX2, HNRNPA0, HNRNPA2B1, HNRNPA3, HNRNPAB, HNRNPC, HNRNPD, HNRNPDL, HNRNPF, HNRNPH1, HNRNPH2, HNRNPH3, HNRNPK, HNRNPL, HNRNPM, HNRNPR, HNRNPU, HNRNPUL1, HP, HP1BP3, HPRT1, HPS6, HRNR, HS2ST1, HSD17B10, HSD17B12, HSD17B4, HSDL2, HSP90AA1, HSP90AB1, HSP90B1, HSPA4, HSPA4L, HSPA5, HSPA6, HSPA8, HSPA9, HSPB1, HSPBP1, HSPD1, HSPE1, HSPH1, HTRA2, HYOU1, IARS1, IBA57, IDE, IDH1, IDH3A, IDH3B, IDI1, IGBP1, IGF2BP1, IGF2BP2, IGF2BP3, IGF2R, IKBIP, ILF2, ILF3, IMMT, IMPDH2, IPO4, IPO5, IPO7, IQGAP1, IRAK1, IRS4, ISCA2, JCHAIN, JUN, JUP, KARS1, KATNAL2, KCMF1, KCNIP3, KCTD12, KCTD5, KDM1A, KEAP1, KGD4, KHDRBS1, KHSRP, KIF16B, KIF1A, KIF2A, KLK5, KPNA1, KPNA2, KPNA3, KPNB1, KPRP, KRT1, KRT10, KRT13, KRT14, KRT16, KRT17, KRT18, KRT2, KRT23, KRT3, KRT4, KRT5, KRT6A, KRT6B, KRT76, KRT77, KRT78, KRT79, KRT8, KRT80, KRT9, KRTAP3-1, KTN1, LACRT, LAMP1, LAMP2, LAMTOR1, LANCL1, LANCL2, LAP3, LARP1, LARP4B, LARS1, LAS1L, LCN1, LCN2, LDHA, LDHB, LEMD2, LETM1, LGALS3BP, LGALS7, LIG3, LMAN2, LMNA, LMNB1, LONP1, LONP2, LRPPRC, LRRC47, LRRC59, LRRCC1, LSM12, LTA4H, LTF, LYAR, LYPLAL1, LYZ, MAD1L1, MAD2L1, MAGED1, MAGED2, MAGOHB, MANF, MAP4, MAP7, MAPK1, MAPK15, MAPK1IP1L, MAPRE1, MARCKS, MARCKSL1, MAT2A, MAT2B, MATR3, MBNL1, MBP, MCAT, MCCC1, MCCC2, MCM2, MCM3, MCM4, MCM5, MCM6, MCM7, MCMBP, MCRIP1, MCRIP2, MCTS1, MDH1, MDH2, MIA3, MID1IP1, MIF, MLEC, MLYCD, MMAB, MMGT1, MOGS, MOV10, MPHOSPH6, MRE11, MRPL11, MRPL12, MRPL13, MRPL18, MRPL23, MRPL37, MRPL38, MRPL39, MRPL4, MRPL43, MRPL48, MRPL50, MRPS18B, MRPS2, MRPS22, MRPS23, MRPS27, MRPS28, MRPS34, MRPS7, MRPS9, MSH2, MSI1, MSN, MT-ATP6, MT-CO2, MTHFD1, MTHFD1L, MTHFD2, MTPN, MTREX, MUC5B, MYBBP1A, MYCBP, MYEF2, MYG1, MYH10, MYH14, MYH9, MYL6, MZT1, MZT2A, MZT2B, NAA10, NAA15, NACC1, NAE1, NAMPT, NANS, NAP1L1, NAP1L4, NAPA, NARS1, NASP, NAXE, NCBP1, NCCRP1, NCKAP1, NDUFA13, NDUFA5, NDUFA8, NDUFAF2, NDUFB10, NDUFB4, NDUFB9, NDUFS1, NDUFS2, NDUFS3, NDUFS7, NEDD1, NIPSNAP1, NIPSNAP2, NISCH, NIT2, NKRF, NME1, NME7, NMT1, NOB1, NOC2L, NOL9, NONO, NOP2, NPEPPS, NPM1, NPM3, NRDC, NSF, NSFL1C, NSUN2, NT5DC2, NTMT1, NTPCR, NUCLEOLIN, NUDC, NUDT21, NUDT5, NUFIP2, NUP107, NUP155, NUP188, NUP205, NUP214, NUP43, NUP54, NUP93, NUTF2, OAT, OGDH, OGDHL, OGT, OSGEP, OSTC, OTUB1, OXSR1, P3H1, P4HA1, P4HB, PA2G4, PABPC4, PABPN1, PAFAH1B1, PAFAH1B2, PAICS, PARK7, PARP1, PC, PCBP1, PCBP2, PCBP3, PCCA, PCCB, PCMT1, PCMTD2, PCNA, PDAP1, PDCD4, PDCD5, PDCD6, PDCD6IP, PDE6C, PDHA1, PDHB, PDHX, PDIA3, PDIA4, PDIA6, PDK1, PDK2, PDK3, PDLIM1, PEBP1, PELP1, PES1, PFAS, PFDN1, PFDN2, PFDN4, PFDN5, PFDN6, PFKL, PFKM, PFKP, PFN1, PFN2, PGAM1, PGAM5, PGD, PGK1, PGM1, PGRMC1, PGRMC2, PHB1, PHB2, PHF5A, PHGDH, PHKB, PHKG2, PIGR, PIH1D1, PIN1, PIP, PITPNB, PJA2, PKM, PKP1, PLCG1, PLIN3, PLK1, PLRG1, PLS3, PML, PMPCA, PMPCB, PNP, POF1B, POLD1, POLDIP2, POLDIP3, POLR1B, POLR1C, POLR2B, POLR2E, POLR2H, POLRMT, POP1, POP7, PPA1, PPAT, PPIA, PPIB, PPIH, PPM1G, PPM1K, PPME1, PPP1CA, PPP1CB, PPP1CC, PPP1R7, PPP2R1A, PPP2R2A, PPP5C, PPP6C, PPP6R3, PRADC1, PRDX1, PRDX2, PRDX3, PRDX4, PRDX5, PRDX6, PREX1, PRICKLE3, PRKACA, PRKAR1A, PRKAR2A, PRKCSH, PRKDC, PRKRA, PRMT1, PRMT5, PRPF19, PRPF40A, PRPS2, PRPSAP1, PRPSAP2, PRR4, PRRC1, PRRC2A, PRRC2C, PSAT1, PSMA1, PSMA2, PSMA3, PSMA4, PSMA5, PSMA6, PSMA7, PSMB1, PSMB2, PSMB3, PSMB4, PSMB5, PSMB6, PSMB7, PSMC1, PSMC2, PSMC3, PSMC4, PSMC5, PSMC6, PSMD1, PSMD10, PSMD11, PSMD12, PSMD13, PSMD14, PSMD2, PSMD3, PSMD4, PSMD6, PSMD7, PSMD8, PSME1, PSME3, PTBP1, PTCD3, PTGES2, PTGES3, PTMA, PTPMT1, PUM1, PURA, PWP1, PWP2, PYCR3, PYGL, QNG1, RAB10, RAB14, RAB1A, RAB1B, RAB21, RAB5C, RAB7A, RAB8A, RABGGTB, RACK1, RADX, RAE1, RALA, RAN, RANBP1, RANBP3, RANGAP1, RARS1, RBBP4, RBBP7, RBM14, RBM25, RBM28, RBM3, RBM33, RBM39, RBM42, RBM8A, RBPMS, RBPMS2, RBX1, RCC1, RCC2, RCL1, RCN1, RCN2, RCOR1, RDH11, RECQL, REEP5, RFC1, RFC2, RFC3, RFC4, RIOX2, RNF115, RNF126, RNF20, RNH1, RNPEP, RO60, RPA1, RPA2, RPA3, RPIA, RPL10, RPL10A, RPL11, RPL12, RPL13, RPL13A, RPL14, RPL15, RPL18, RPL18A, RPL19, RPL21, RPL22, RPL22L1, RPL23, RPL23A, RPL24, RPL27, RPL27A, RPL28, RPL29, RPL3, RPL30, RPL31, RPL32, RPL34, RPL35, RPL35A, RPL36, RPL37A, RPL38, RPL4, RPL5, RPL6, RPL7, RPL7A, RPL8, RPL9, RPLP1, RPLP2, RPN1, RPN2, RPP30, RPS10, RPS11, RPS12, RPS13, RPS14, RPS15, RPS15A, RPS16, RPS17, RPS18, RPS19, RPS2, RPS20, RPS21, RPS23, RPS24, RPS25, RPS28, RPS3, RPS3A, RPS4X, RPS5, RPS6, RPS7, RPS8, RPS9, RPSA, RRBP1, RRM1, RRM2, RRP15, RRP1B, RSL1D1, RTCB, RTN1, RTN4, RTRAF, RUVBL1, RUVBL2, S100A11, S100A8, S100A9, SACK1H, SAMHD1, SARNP, SBDS, SBSN, SCCPDH, SCFD1, SCGB1D2, SCO1, SCO2, SDF2L1, SDF4, SDHA, SEC13, SEC16A, SEC22B, SEC23A, SEC31A, SEC61B, SELENOF, SEPTIN11, SEPTIN6, SEPTIN7, SEPTIN9, SERBP1, SERPINA12, SERPINB12, SERPINH1, SF1, SF3A1, SF3A3, SF3B1, SF3B2, SF3B3, SF3B6, SFN, SFPQ, SGTA, SH3GLB1, SHMT2, SIAH1, SIGMAR1, SKIC8, SKP1, SLC25A3, SLC25A5, SLC25A6, SLC27A4, SLC35E1, SLC3A2, SLIRP, SLK, SLPI, SMAP2, SMC1A, SMC1B, SMC2, SMC3, SMC4, SMC5, SMN1, SNAP23, SND1, SNRNP200, SNRNP40, SNRPA, SNRPA1, SNRPB2, SNRPD1, SNRPD2, SNRPD3, SNRPE, SNRPF, SNU13, SNW1, SNX5, SNX6, SOD1, SPAG9, SPCS3, SPR, SPTAN1, SPTLC1, SQSTM1, SRI, SRP14, SRP19, SRP54, SRP68, SRP72, SRP9, SRPK1, SRPRB, SRRM2, SRRT, SRSF1, SRSF2, SRSF3, SRSF6, SRSF7, SRSF9, SSB, SSBP1, SSR3, SSR4, SSRP1, STAM, STAT3, STAU1, STIP1, STK26, STMN1, STMN2, STOML2, STRAP, STRBP, STRN, STRN3, STRN4, STT3A, STUB1, SUGT1, SUPT16H, SUPT20H, SYAP1, SYNCRIP, SYNGR1, TACO1, TADA1, TAF1, TAF10, TAF2, TAF4, TAF5, TAF6, TAF7, TAF8, TAF9B, TAGLN2, TALDO1, TARDBP, TARS1, TARS2, TAX1BP3, TBC1D13, TBC1D15, TBCA, TBCB, TBK1, TBL2, TBL3, TCAF1, TCERG1, TCP1, TDRD1, TECR, TENT4B, TF, TFAM, TFG, TFRC, TGM1, TGM3, THOC2, THOC3, TIAL1, TIMCC, TIMM13, TIMM44, TIMM50, TIMM8A, TIPRL, TK1, TKT, TLN1, TMED10, TMEM109, TMEM33, TMPO, TMX1, TNPO1, TOMM20, TOMM22, TOMM70, TOP1, TOP2A, TOP2B, TP53, TPD52L2, TPI1, TPP1, TPP2, TPR, TPT1, TRAP1, TRAPPC1, TRAPPC3, TRIM28, TRIM32, TRIM33, TRIM4, TRIP13, TRMT112, TRMT1L, TSEN34, TSLIG3A, TSN, TSPYL1, TSR1, TTC4, TTF2, TTLL11, TUBA1B, TUBA1C, TUBA4A, TUBB, TUBB2A, TUBB2B, TUBB4A, TUBB4B, TUBB6, TUBB8, TUBG1, TUBG2, TUBGCP2, TUBGCP3, TUBGCP4, TUBGCP5, TUBGCP6, TUFM, TXLNA, TXN, TXNDC12, TXNDC17, TXNDC5, TXNL1, TXNRD1, UBA1, UBA6, UBAP2L, UBE2I, UBE2L3, UBE2M, UBE2T, UBL4A, UBR4, UCHL1, UCHL3, UCHL5, UCK2, UFC1, UFD1, UGGT1, UMPS, UNG, UPF1, UQCRB, UQCRC1, UQCRC2, USO1, USP10, USP14, USP5, USP7, USP9X, UTP18, UTS2, VAPB, VARS1, VAT1, VBP1, VCL, VCP, VDAC1, VDAC2, VDAC3, VIM, VKORC1, VPS11, VPS26A, VPS33A, VPS35, VPS4A, VTA1, WARS1, WASF1, WASF2, WASF3, WDR12, WDR18, WDR3, WDR36, WDR5, WDR6, WDR77, WRNIP1, XPNPEP1, XPNPEP3, XPO1, XRCC1, XRCC5, XRCC6, XRN2, YARS1, YBEY, YBX1, YBX3, YME1L1, YTHDF1, YTHDF2, YTHDF3, YWHAB, YWHAE, YWHAG, YWHAH, YWHAQ, YWHAZ, ZC3H11A, ZC3H15, ZC3HAV1, ZCCHC3, ZG16B, ZNF438, ZNF598, ZNF770, ZRANB2, ZYX

Column: 41556_2024_1366_MOESM4_ESM.xlsx-Table_3_mCherry-CDK5RAP2-Unnamed_2
Genes (245): A2ML1, ACACA, ACTA1, ACTB, AIFM1, AKAP8L, AKAP9, ALDH5A1, ANXA2, APOA1, ARG1, ARMC9, ASAH1, ATAD3A, ATP5F1A, ATP5F1C, ATXN2L, AZGP1, BAG2, BCKDHB, BIRC6, BLMH, BOD1, CAD, CASP14, CAT, CCDC6, CCT2, CCT3, CCT4, CCT5, CCT6A, CCT7, CCT8, CDK2, CDK5RAP2, CDSN, CEP170, CEP78, CEP85L, CLTC, CORO1B, COXFA4, CPA4, CRYZ, CSPP1, CSTA, CTSA, CTSD, CTSH, DBT, DCD, DDB1, DDX3X, DDX5, DIABLO, DLAT, DLD, DNAJA1, DNAJA2, DNAJB11, DNAJB6, DSC1, DSC3, DSG1, DSP, DYNLL1, DYNLL2, ECM1, EEF1A1, EEF1B2, EGR2, EIF3B, EMD, EPRS1, FABP5, FAM171A1, FASN, FGB, FILIP1L, GAPDH, GDPD3, GGCT, GGH, GLRX, GM2A, GOLGB1, GSDMA, H2BC21, HAL, HAX1, HBB, HDAC6, HECTD1, HNRNPF, HNRNPH1, HNRNPM, HSP90AA1, HSP90AB1, HSPA5, HSPA6, HSPA8, HSPA9, HSPB1, HSPD1, IGLL5, IQGAP1, IRS4, JAK2, JUP, KPLCE, KPRP, KRT1, KRT2, KRT6B, KRT9, LAMP1, LTF, MAGED1, MAGED2, MAP7D1, MAPRE1, MCCC1, MCCC2, MLF2, NACA, NAP1L1, NCCRP1, NUFIP2, OBI1, PABPC1, PAICS, PARK7, PC, PCBP1, PCBP2, PCCA, PCCB, PCM1, PCMT1, PCNT, PDAP1, PDHA1, PDHB, PDHX, PDK3, PERP, PHB2, PIP, PKP1, PLBD1, POF1B, PPIA, PPM1G, PRDX1, PRDX2, PRKACA, PRKACB, PRKAR1A, PRKAR1B, PRKAR2A, PRKAR2B, PRKDC, PRSS3, PSMA1, PSMA2, PSMA3, PSMA4, PSMA5, PSMA6, PSMA7, PSMB1, PSMB2, PSMB3, PSMB4, PSMB5, PSMB6, PSMB7, PSMC1, PSMC2, PSMC3, PSMC4, PSMC5, PSMC6, PSMD1, PSMD11, PSMD12, PSMD14, PSMD2, PSMD3, PSMD6, PSMD7, PSMD8, RCN2, RNASE7, RPL11, RPL12, RPL23, RPL24, RPL38, RPLP0, RPLP2, RPS20, RPS27L, RPS4X, RPSA, S100A7, S100A8, S100A9, S100P, SBSN, SEC13, SEC16A, SERPINA12, SERPINB12, SERPINB4, SLC25A3, SLC25A5, SLC25A6, SSBP1, TAF7, TCP1, TGM1, TGM3, TIMM50, TNIP2, TOLLIP, TPP1, TRIM28, TTLL8, TUBA1A, TUBA1B, TUBAL3, TUBB, TUBB2A, TUBB3, TUBB4B, TUBG1, TXN, TXNDC5, UBA52, UBAP2L, VIM, YTHDF2, YWHAE

Column: 41556_2024_1366_MOESM4_ESM.xlsx-Table_4_mCherry-CLASP2-Unnamed_2
Genes (95): ACACA, ACTB, ACTG2, AIFM1, ALDH5A1, APOA1, ARMC9, ATXN2L, AZGP1, CAD, CASP14, CCT2, CCT3, CDIPT, CDSN, CENPE, CLASP2, CRKL, CRYZ, CSTA, DBT, DCD, DDX17, DLAT, DLD, DLST, DSC1, DSG1, DSP, EEF1A1, EIF5AL1, FGB, FGG, GAPDH, H2AC20, H2BC21, HBB, HDAC6, HNRNPH1, HNRNPM, HSPA5, HSPA8, HSPA9, HSPD1, JUP, KRT1, KRT2, LCN1, LYZ, MCCC1, MCCC2, NUFIP2, PARK7, PC, PCCA, PCCB, PCMT1, PDHB, PDHX, PDIA6, PDK2, PDK3, PIP, PML, PPIA, PRSS3, RBP1, RPL38, S100A9, SLC25A3, SLC25A5, SLC25A6, STMN1, TF, TPI1, TUBA1A, TUBA1B, TUBA4B, TUBB, TUBB2A, TUBB3, TUBB4B, TXN, TXNDC12, TXNDC5, UBA52, UBAP2L, VDAC2, VIM, YWHAB, YWHAE, YWHAG, YWHAH, YWHAQ, YWHAZ

Column: 41556_2024_1366_MOESM4_ESM.xlsx-Table_5_chTOG-mCherry-Unnamed_2
Genes (100): ACACA, ACTB, ACTG2, AIFM1, ANXA1, ANXA2, APOA1, ARG1, ARMC9, ATXN2L, AZGP1, BLMH, CAD, CASP14, CCT2, CCT3, CCT4, CCT5, CCT8, CHCHD4, CKAP5, CPVL, CSTA, CSTB, DBT, DCD, DLAT, DLD, DSC1, DSG1, DSP, EEF1A1, GAPDH, H2AC20, H2BC21, HDAC6, HNRNPM, HSPA5, HSPA8, HSPA9, HSPD1, JUP, KATNB1, KRT1, KRT2, KRT9, KTN1, LYZ, MAP3K2, MCCC1, MCCC2, MSH6, NUFIP2, PC, PCCA, PCCB, PCDHGC4, PCMT1, PIP, PRSS3, PSMA6, PSMA8, PSMB1, PSMB5, PSMC2, PSMD6, RPL23, RPS27L, S100A7, S100A9, SBSN, SEC61A1, SERPINA6, SERPINB12, SLAIN1, SLAIN2, SLC25A3, SLC25A5, SLC25A6, TACC1, TACC2, TACC3, TCP1, TF, TFG, TGM3, TOMM40, TTC17, TUBA1A, TUBA1B, TUBA4B, TUBAL3, TUBB, TUBB4A, TUBB4B, TXN, TXNDC5, UBA52, UTS2, VIM
